Source: Rummagene, which extracts columns of genes from supplementary tables. Genes are given as human symbols even where the study used another organism, and not in the table's order.

Genes (20): APOD BPHL CCR7 CSF1R CTSE CXCL10 DEFB1 DKK1 EDN1 F2RL1 FGR HLA-DMA HLA-DPA1 HLA-DQB1 HLA-F HLA-G HMOX1 HSPA2 IL1A WNT5A
Column: fmolb-08-607090.nxml--IRG1
Caption: more than 700 times each. The information of the 62 IRGP-signature is shown in **Table 1**  Information of prognostic IRGP-signatureEDNRAOASLOLR1ICAM2PTGER4LYNCX3CL1BST2S100A14LTBP2ANGPTL4IRF7MMP9GBP2TGFBR3PDGFRBIL2RBSTC1SPP1TUBB3RARRES3OAS1SYKAPOBEC3CBMP2PLTPSEMA4BIRF5CCL2TGFA

Genes (28): ANGPTL2 ANGPTL4 BMP2 CCN1 CD14 CLEC11A DCK DKK1 EDN1 F2RL1 FABP4 FAM3C HLA-DMB HSPA2 ICAM2 IL20RA IL4R JAG2 LCN2 LMBR1L NCK1 NR2F1 NR4A2 OAS1 PSMD14 PSMD3 SEMA3F SEMA4B
Column: fmolb-08-607090.nxml--IRG2

Genes (22): IL1B IL20RA IRF1 ISG20 LCN2 LYZ MICA MMP12 MX1 NFKBIZ OASL PDGFRB PLA2G2A PLAU PLSCR1 PTGS2 S100A14 SYK TINAGL1 TNFSF10 ULBP2 WFDC2
Column: fmolb-08-607090.nxml--IRG1_1

Genes (30): ANGPTL4 APOBEC3C BMP2 BST2 CCL2 CX3CL1 EDNRA GBP2 ICAM2 IL2RB IRF5 IRF7 LTBP2 LYN MMP9 OAS1 OASL OLR1 PDGFRB PLAAT4 PLTP PTGER4 S100A14 SEMA4B SPP1 STC1 SYK TGFA TGFBR3 TUBB3
Column: fmolb-08-607090.nxml--IRG2_1

Paper: PMC8082411
